Gene lists read by software from the paper's tables and supplementary files (Rummagene). Names were converted to human gene symbols, whatever the organism studied; row order is not kept.

Genes (7): DIO3, C6, TWF1, F3, BAG6, C3, ACKR2
Column: fmicb-13-989998.nxml--Unnamed_0
Caption: box was used for incubation of LB medium plates at 35°C. As shown in **Table 1**  Microbial strains screened from the simulated environmental sampleA3B3C3D3E3F3G3H3A6B6C6D6

Paper: PMC9511215
